Paper: PMC4726815
Source: Rummagene, which extracts columns of genes from supplementary tables. Genes are given as human symbols even where the study used another organism, and not in the table's order.

Column: pcbi.1004664.s001.docx-0-Species
Caption: simulator COPASI [77, 78], using kinetic parameters obtained from the literature (see supplementary information **S1 Table**)  Cerebellar LTD model initial conditions and parameters.(DOCX)  Click here for additional data file
Genes (5): GRIP1, PICK1, PRRT2, PTPA, PTPN4
